Paper: PMC7877339
Gene lists read by software from the paper's tables and supplementary files (Rummagene). Names were converted to human gene symbols, whatever the organism studied; row order is not kept.

Column: Table_1.docx-0-Patient
Caption: score = 1; moderate, score = 2; severe, score = 3 (3, 16) ( **Supplemental Tables 1**)  Click here for additional data file
Genes (14): CADM1, CD82, CDK2AP1, CRYBG1, DENND2B, IL24, KLF6, MMP11, RECK, SDCBP, ST13, ST14, ST18, ST7
